Paper: PMC4939550
Source: Rummagene, which extracts columns of genes from supplementary tables. Genes are given as human symbols even where the study used another organism, and not in the table's order.

Column: mmc4.xls-Supp_table_genes_txt-genes_upregulated_in_CSL-deficient_cells_1768_genes
Caption: Table S3. Genes
Genes (1587): A1BG AAMDC ABCA10 ABCA4 ABCA5 ABCA8 ABCC9 ABHD4 ABI3BP ABRACL ABTB2 ACADL ACE2 ACSS3 ACTBL2 ACVR1B ACVR1C ACVRL1 ADAM12 ADAM23 ADAM28 ADAMTS1 ADAMTS17 ADAMTS20 ADAMTS7 ADAMTS8 ADAMTSL1 ADD2 ADGRD1 ADGRF1 ADGRG2 ADGRL2 ADGRV1 ADHFE1 ADPRH ADPRHL1 ADSS1 AEBP2 AFF3 AFP AGBL2 AGMO AGPAT4 AGR2 AHNAK2 AHR AIMP2 AKAP12 AKNAD1 AKR1C1 AKR1C2 AKR1E2 ALDH1L1 ALKBH7 ALOXE3 ALPP AMDHD1 AMIGO2 AMPD3 ANG ANGPT1 ANGPTL4 ANK2 ANK3 ANKRD1 ANKRD18A ANKRD30B ANKRD31 ANKRD65 AOC2 AOC3 AP4S1 APBA1 APBA2 APBB1IP APCS APEX1 APLN APOD ARC ARFIP2 ARHGAP20 ARHGAP24 ARHGAP28 ARHGAP31 ARHGAP4 ARHGAP42 ARHGAP5 ARHGDIB ARL14EP ARL4A ARMCX1 ARMCX2 ARMCX3 ARMCX4 ARMCX5 ARMCX6 ARMH4 ARSD ARSL ASAH1 ASB2 ASB8 ASB9 ASPH ASRGL1 ASTN1 ATAD3C ATF3 ATG101 ATG4A ATL1 ATOH8 ATOX1 ATP10A ATP11C ATP23 ATP5MC2 ATP6AP1 ATP6V0A1 ATP6V0D2 ATP8A2 ATP8B2 ATP9A AXIN2 B3GNT8 BAG3 BAMBI BANK1 BARX2 BAZ1A BCAP31 BCDIN3D BCL11A BCL2A1 BCL2L15 BCL7A BEGAIN BET1L BEX2 BHLHE40 BHLHE41 BICC1 BLOC1S3 BMERB1 BMF BMI1 BMP2 BMPR1B BNIP3 BOC BOLA1 BORCS6 BST2 BTK C10orf88 C10orf90 C11orf71 C11orf91 C11orf96 C12orf60 C1orf115 C2 C2CD4C C2CD5 C3orf70 C6orf141 C8orf48 CA13 CABYR CACHD1 CACNB3 CACNG6 CADM1 CALB1 CALCOCO1 CALCR CALHM5 CALHM6 CAPN11 CAPN5 CAPRIN2 CARD6 CARMIL1 CAVIN2 CAVIN3 CCDC102B CCDC110 CCDC112 CCDC122 CCDC126 CCDC148 CCDC149 CCDC186 CCDC71L CCDC77 CCDC8 CCDC90B CCDC91 CCL20 CCL26 CCL28 CCL5 CCN5 CCNB3 CCND2 CCNQ CCNYL1 CCPG1 CCR1 CD163L1 CD177 CD22 CD37 CD47 CD55 CD59 CD63 CD68 CD9 CDA CDC42EP2 CDC50B CDH17 CDIN1 CDK14 CDKL5 CDKN3 CDO1 CDYL2 CELF2 CELF4 CENPI CERS6 CES4A CETN2 CFAP206 CFAP20DC CFAP263 CFAP300 CFAP68 CFH CFI CFL2 CGNL1 CH25H CHAC1 CHFR CHI3L2 CHKA CHMP4A CHMP4C CHN2 CHORDC1 CHRDL1 CHSY3 CITED4 CLCF1 CLDN1 CLDN7 CLEC2B CLIC2 CLMP CLP1 CLTRN CMAS CMC4 CMTM8 CNKSR3 CNOT10 CNTNAP3 COA4 COBLL1 COL17A1 COL1A2 COL4A5 COL4A6 COL5A2 COL9A2 COLGALT2 COQ5 CORO6 COX14 CP CPA3 CPA4 CPE CPEB4 CPM CPNE7 CPQ CPVL CRACD CRACDL CRACR2A CRADD CRISPLD1 CRPPA CRTAM CSF2 CSF3 CSGALNACT1 CSGALNACT2 CSKMT CSPG4 CSRNP2 CSRNP3 CSRP2 CST1 CST2 CST4 CST6 CSTF2 CT83 CTAGE1 CTHRC1 CTR9 CTSC CTSS CUL4B CXCL1 CXXC4 CYBB CYGB CYP1A1 CYP24A1 CYP27A1 CYP2E1 CYP2J2 CYP2R1 CYP2S1 DAB2 DACH1 DAGLA DAZAP2 DCAF4 DCBLD2 DCLK1 DCLRE1A DDIT3 DDIT4L DDN DDO DENND2C DEPDC7 DEPP1 DERA DGAT2 DGKI DHRS2 DHRS4 DHRS9 DHX37 DIO2 DIPK2A DKK3 DLL1 DMD DMKN DNAH1 DNAH11 DNAH6 DNAJB9 DNAJC14 DNAJC15 DNAJC6 DNASE1L1 DNER DOCK10 DOCK11 DOCK6 DPF1 DPF3 DPP4 DRC9 DSC2 DSP DUOX2 DUSP1 DUSP5 DUSP6 DYNC1I1 DYNLT3 DYRK2 DYRK4 DZIP1 EAF2 EAPP EBF3 ECSCR EDN1 EDNRA EDNRB EFCAB5 EGFLAM EGLN3 EGR1 EGR2 EHF EHHADH EIF3M EIF4E3 ELAPOR2 ELFN1 ELL2 ELOVL7 EMB EMC9 EMD EMX1 ENAM ENO2 ENPP4 ENTPD3 ENTREP1 EOLA1 EPB41L4A EPHA4 EPHA5 EPN2 EPS8 ERBB3 ERO1B ERVMER34-1 ERVV-2 ESAM ESD ESR2 ETFB ETFBKMT ETFRF1 ETNK1 ETV1 EVI2B EYA4 EZR F11R F2R F2RL1 F2RL2 F8 F8A1 FA2H FABP5 FAM110B FAM124A FAM133A FAM13A FAM13C FAM171B FAM204A FAM221A FAM234B FAM24B FAM3A FAM50A FAM81A FANCF FAP FAXDC2 FBLN5 FBN2 FBXO3 FBXO32 FBXO36 FCGR2C FCHSD1 FCRLA FCRLB FEN1 FES FEZF1 FGF1 FGF13 FGF5 FGFR1OP2 FILIP1 FILIP1L FKBP11 FKBP14 FLI1 FLRT2 FMR1 FOLR1 FOSB FOXA2 FOXC1 FOXO1 FOXP2 FRK FRMD3 FRMD4B FRMD6 FRY FST FUNDC2 FUZ FYRD1 FZD1 G0S2 GABARAPL1 GABRE GAD1 GAL3ST4 GALNT13 GALNT3 GALNT5 GAREM1 GBA1 GBGT1 GBP5 GCAT GCNT4 GDAP1 GDF15 GDI1 GDPD1 GFPT2 GFRA1 GGACT GGT5 GJA1 GJD3 GLA GLB1L2 GLIPR1 GLRX2 GMPR2 GNAI1 GNAL GNG2 GNG7 GNGT2 GNL3L GNS GOLT1B GP1BA GPAM GPC5 GPC6 GPER1 GPNMB GPR132 GPR160 GPR17 GPR19 GPR35 GPR63 GPR83 GPRASP1 GPRASP2 GPRASP3 GPRC5B GRB10 GRB7 GREB1 GREB1L GRIP1 GRK4 GRK5 GRPR GRTP1 GSPT2 GSTM2 GSTO2 GSX2 GTF2H2 GTF2IRD2 GUCY1A1 GUCY1B1 GUCY2C HAND1 HARBI1 HAS3 HAUS7 HCAR1 HCLS1 HCN4 HDAC9 HDX HECW2 HELB HEY1 HEY2 HEYL HID1 HMCN1 HMGA2 HMGN3 HMGN5 HMSD HNF4G HNRNPH2 HOOK1 HOPX HOXB3 HOXB4 HOXC5 HOXC6 HOXC8 HOXD1 HOXD3 HOXD4 HPGD HPRT1 HR HS6ST3 HSD17B3 HSD17B8 HSF4 HSPA2 HSPA6 HSPB8 HTATIP2 HTATSF1 HVCN1 HYAL4 ICA1 ICAM1 ID2 ID3 IDH3G IDNK IDS IER2 IFFO1 IFI27 IFI44L IFIT2 IFITM1 IFITM10 IFITM2 IFITM3 IFT27 IFT46 IFTAP IGFBP1 IGFBP3 IGFBPL1 IGSF10 IKBKG IKZF2 IKZF3 IL11 IL12A IL13RA1 IL18 IL1A IL1B IL1RAP IL20RA IL7 IL7R IMMP1L ING4 INHBA INPP5F INPP5K INSC INSL4 INSYN2A INTS5 INTS6L IQGAP2 IQUB IRAK1BP1 IRAK3 IRAK4 IRF3 IRF7 IRX1 ISOC1 ITGB2 ITGB8 IVNS1ABP JAG1 JUNB KANK1 KBTBD8 KCNC3 KCND1 KCNH1 KCNH4 KCNH5 KCNJ15 KCNJ8 KCNK2 KCNMA1 KCNQ3 KCNQ4 KCTD4 KDM4D KDR KHDRBS3 KIAA0040 KIAA1549L KICS2 KIF16B KIF21A KIF7 KIFAP3 KISS1 KITLG KIZ KLF10 KLF12 KLF4 KLF7 KLF8 KLHDC2 KLHL3 KLHL5 KLRC2 KLRC3 KPNA7 KRABD1 KRT7 KRT86 KRTAP2-3 KYNU L2HGDH L3MBTL3 LAGE3 LAMA2 LAMA4 LAMC2 LAMP3 LAPTM5 LARP4 LAYN LCA5 LCP1 LCTL LDAF1 LDOC1 LEF1 LETM2 LGMN LGR4 LGR5 LHX9 LIG4 LIMA1 LIN37 LLPH LMBR1L LMCD1 LMO2 LMTK3 LONRF3 LPAR1 LPXN LRGUK LRP1B LRRC2 LRRC23 LRRC27 LRRC3 LRRC8B LRRIQ1 LRRK2 LTBP1 LTBR LUM LURAP1L LXN LY6K LYPD1 LYPD6 LYSMD3 LZTS1 M6PR MACC1 MAFF MAGED1 MAGED2 MAGEH1 MAGI2 MAML3 MAMLD1 MAN1A1 MANSC1 MAOA MAP3K7CL MAP7 MAP7D3 MAPK1IP1L MAPRE2 MARCHF4 MARK1 MBNL3 MBOAT2 MCC MCF2L MCF2L2 MCHR2 MCRIP1 MCTS1 MDP1 MECP2 MED12L MEF2C MEIS1 MERTK METTL1 METTL15 MFAP3L MFAP4 MGST2 MID1 MID1IP1 MID2 MIF4GD MIPOL1 MISP MITF MKX MMP1 MMP16 MOCS1 MORF4L2 MOSPD1 MOXD1 MPP1 MPP4 MPP7 MR1 MRPL17 MRPS21 MRPS30 MRPS35 MSR1 MSRB3 MSX2 MTCH2 MTCL3 MTMR7 MYCT1 MYH14 MYL1 MYO10 MYO16 MYO1F MYO1G MYO5A MYO5B MYO5C MYO7B MYOM2 MYPN NAALADL2 NAB2 NACA NACA2 NADSYN1 NALCN NALF1 NAP1L3 NAP1L5 NAPSA NARS2 NAT1 NATD1 NBDY NCF2 NDNF NDP NDUFAF4 NDUFC2 NEB NEBL NECTIN3 NELL2 NEO1 NEUROG2 NHLRC1 NHSL2 NID2 NINJ2 NKAP NKRF NKX2-1 NKX6-1 NLGN1 NLGN3 NLRP10 NMNAT2 NOP14 NOP2 NOSTRIN NOXRED1 NPL NPR3 NPY1R NR1D1 NR1I3 NR2F1 NR3C2 NR4A2 NRCAM NRGN NRP1 NSDHL NSMCE4A NTM NTN4 NTSR1 NUBPL NUCB1 NUDT11 NUDT4 NUDT7 NUP62CL NUPR1 NXF3 NXT2 NYNRIN OAS1 OASL OCLN OCRL ODAD2 OSR1 OSR2 OSTM1 OTOGL OXSM OXTR P2RY2 P2RY6 P3H3 PA2G4 PABIR2 PABIR3 PABPC4L PADI1 PAG1 PAGE5 PALM2AKAP2 PAPLN PAPPA PARD3B PARP2 PARP8 PAX9 PCDH10 PCDH18 PCDH7 PCDH9 PCDHB16 PCDHB5 PCDHB7 PCDHB8 PCDHB9 PCDHGC3 PCLO PCSK1N PCSK9 PDCD4 PDE1C PDE2A PDE3B PDE5A PDE8B PDK3 PDK4 PDZD8 PDZK1IP1 PECAM1 PEG10 PELP1 PER1 PEX10 PEX16 PEX5L PFDN5 PFN2 PGCKA1 PGRMC1 PHACTR1 PHETA2 PHEX PHF6 PHGDH PHLDA2 PHLDB3 PID1 PIGZ PIK3AP1 PIK3CG PINK1 PITX2 PKIA PKIB PKNOX2 PKP1 PKP2 PKP3 PLA2G4A PLA2G4C PLA2G6 PLAAT1 PLAC1 PLBD1 PLCG2 PLCH1 PLCL1 PLCL2 PLCXD2 PLEKHA1 PLEKHA5 PLEKHG7 PLP1 PLS3 PLXNA4 PMEL PMS2 PNMA2 PNMA8A PNN PNP PNPLA2 PODNL1 POLD4 POLE2 POLN POLR1F POLR2G POLR3G PON3 PORCN POU2F2 PPARGC1A PPFIA2 PPFIA4 PPFIBP1 PPM1E PPM1H PPP1R15A PPP1R1C PPP1R9A PPP2R2C PPP2R3C PPP4R4 PQBP1 PRAC2 PRDM1 PRDM8 PRICKLE3 PRIM1 PRKAA2 PRKAR2B PRKCH PRKG1 PRKRIP1 PRLR PRMT5 PROS1 PROX1 PRPF19 PRPS1 PRR13 PRR16 PRR5L PRRG1 PRRX1 PRSS12 PRSS3 PRUNE2 PSG1 PSG4 PSG5 PSG6 PSG7 PSMA6 PSMD10 PTGFR PTGS2 PTHLH PTN PTPN13 PTPN6 PTPRB PTPRH PTPRR PTPRU PTPRZ1 PUS3 PUS7L PXYLP1 PYGM PYROXD1 QRICH2 RAB21 RAB27B RAB30 RAB38 RAB39A RAB3D RAB3IP RAB41 RAB6A RAB6B RAB6D RAB9A RAB9B RAD21L1 RAD52 RADIL RADX RALGPS2 RANBP17 RAP1B RAP1GAP2 RAP2C RASGEF1A RASGRF1 RASGRP3 RASSF8 RASSF9 RBM20 RBM24 RBM41 RBMS2 RBMX2 RBPMS RCN3 RDH10 RDM1 RECQL REEP6 RELN REP15 RERG RESF1 RETREG1 RFLNB RFPL4A RFX2 RGCC RGN RGS1 RGS10 RGS16 RGS17 RGS18 RGS2 RHEBL1 RHOBTB1 RHOJ RHOU RIBC1 RIMKLB RIMS1 RINL RIOK2 RIPK2 RNASE4 RNASEH2C RNF113A RNF121 RNF122 RNF128 RNF144B RNF169 RNF180 RNF182 RNH1 ROBO1 RORB RP9 RPA3 RPGRIP1 RPH3AL RPL10 RPL39 RRS1 RSPH4A RSPO3 RTL8A RTL8B RTL8C RTL9 RTP4 RUNDC3B RXYLT1 S100A2 S100Z S1PR3 SACK1A SACK1B SAMD12 SAMD5 SAMD9L SAMTOR SATB1 SAXO6 SCART1 SCFD1 SCG2 SCG5 SCIN SCML1 SCN3A SCN5A SCN9A SCNM1 SDC2 SDHAF2 SDK1 SDSL SEC23A SEC23IP SELENBP1 SELENOM SELENOP SEMA3A SEMA3D SEMA3E SEMA6A SEMA6D SERPINA1 SERPINB10 SERPINB2 SERPINB5 SERPINE2 SERPINF1 SERPINI1 SESN3 SFR1 SGF29 SH2D1B SH2D2A SH3BGRL SH3PXD2B SHC2 SHC4 SHISA3 SHOC2 SHROOM4 SIDT1 SIM1 SIPA1L2 SIRPB1 SIX3 SKAP2 SLAIN1 SLAMF7 SLC10A3 SLC13A3 SLC15A4 SLC16A12 SLC16A13 SLC16A6 SLC16A7 SLC19A3 SLC1A1 SLC22A15 SLC24A3 SLC25A21 SLC25A5 SLC26A7 SLC26A8 SLC29A3 SLC2A10 SLC2A13 SLC35C1 SLC35E3 SLC35G1 SLC35G2 SLC38A2 SLC38A4 SLC46A3 SLC48A1 SLC4A4 SLC52A3 SLC7A7 SLC9A9 SLCO1B1 SLCO1B3 SLCO4C1 SLFN12L SLFN5 SLIT2 SLITRK5 SLU7 SLX4IP SMCO4 SMIM30 SNAP91 SNTB1 SNTN SNX2 SNX6 SOD3 SORBS2 SOX4 SOX6 SPATA13 SPATA17 SPATA2L SPATA31D3 SPEF2 SPHK1 SPMIP4 SPNS2 SPOCK1 SPRY2 SPRY4 SPRYD3 SPSB2 SPTLC3 SPX SQOR SQSTM1 SRGAP1 SRP54 SRPX SRPX2 SSBP2 SSPN SSR4 SSUH2 ST14 ST3GAL6 ST6GALNAC5 ST8SIA4 STAC3 STAG2 STAT2 STAT6 STC1 STC2 STEAP1 STEAP2 STEEP1 STING1 STK26 STK31 STK38L STRAP STX11 STX1A STX5 STXBP6 STYK1 SUGCT SULT1C2 SUSD2 SUSD5 SVIP SYBU SYCP2 SYN1 SYN2 SYNE1 SYNPO SYPL2 SYT1 SYT13 SYT2 SYTL2 SYTL3 SYTL4 SYTL5 TACC2 TAF10 TANGO2 TASP1 TBC1D15 TBC1D19 TBC1D30 TBC1D32 TBC1D8 TBC1D8B TBX4 TBXAS1 TCAF2 TCEAL1 TCEAL3 TCEAL4 TCEAL8 TCEAL9 TCN1 TCP10L TCP11L1 TENT5A TEP1 TESC TESPA1 TEX15 TFCP2L1 TFEC TFPI2 TFR2 TGM5 TH THAP8 THBD THEM5 THRB THSD7B TIGAR TIMM8A TIMP3 TINF2 TKFC TLE1 TLL2 TLR4 TMBIM4 TMC7 TMEM144 TMEM156 TMEM163 TMEM179B TMEM182 TMEM187 TMEM216 TMEM255B TMEM45A TMEM45B TMEM71 TMEM74 TMEM86A TMTC2 TNC TNFAIP3 TNFRSF11B TNFRSF19 TNFRSF9 TNFSF15 TNIP1 TNS1 TOLLIP TOX TP63 TPD52L1 TPP1 TPPP TPPP3 TRABD2A TRADD TRAF6 TRHDE TRIM22 TRIM5 TRIM54 TRIM59 TRIM61 TRIM68 TRIM9 TRIML2 TRIQK TRPC3 TRPS1 TRPV3 TSC22D1 TSPAN12 TSPAN13 TSPAN15 TSPAN6 TSPAN8 TSPYL2 TSPYL5 TSSC4 TTC9 TTC9C TTPA TUBA1A TUT1 TWF1 TXNDC16 UBASH3B UBE2A UBE2W UBL3 UBXN1 UCP3 UEVLD UGT8 UNC13A USP11 USP15 USP35 USP51 UST UTP14A UTP23 VBP1 VEPH1 VGLL2 VGLL3 VIP VIPR1 VLDLR VPS35L VPS37C VSNL1 VWA5A VWDE VWF WASF3 WBP2 WDR17 WDR5B WDR72 WDR74 WNT10B WNT5B XDH XIAP XIRP2 XK XPNPEP1 YAF2 YBX3 YEATS4 YPEL2 YTHDC2 ZBTB3 ZBTB32 ZBTB33 ZC2HC1A ZC3H10 ZC3H12B ZC4H2 ZCRB1 ZCWPW2 ZDHHC11 ZDHHC9 ZEB2 ZFP3 ZFPM2 ZHX2 ZMYND12 ZNF114 ZNF155 ZNF185 ZNF214 ZNF215 ZNF221 ZNF233 ZNF275 ZNF28 ZNF280C ZNF287 ZNF311 ZNF333 ZNF334 ZNF365 ZNF385B ZNF408 ZNF429 ZNF433 ZNF442 ZNF449 ZNF468 ZNF480 ZNF485 ZNF487 ZNF503 ZNF557 ZNF582 ZNF605 ZNF610 ZNF611 ZNF641 ZNF662 ZNF665 ZNF671 ZNF674 ZNF704 ZNF737 ZNF75D ZNF764 ZNF765 ZNF778 ZNF786 ZNF804A ZNF816 ZNF844 ZNF845 ZNF879 ZNRD2 ZSWIM4 ZXDA

Column: mmc4.xls-Supp_table_genes_txt-Notch_signature_genes_139_genes
Caption: Table S3. Genes
Genes (133): ABCA1 ACTBL2 ADAM19 ADGRG6 ADORA2B AFAP1L2 ANKRD1 ANKRD33B APBB1IP APOL6 ARHGAP31 BAHCC1 CACHD1 CCL2 CEBPB CIITA CLIP2 CMKLR1 COL15A1 COL1A1 COL6A3 CREB3L1 CSF2 CX3CL1 CXCL1 CXCL2 CXCL8 DEPP1 DSP DUSP1 DUSP6 EFNB1 EPAS1 F2RL1 FHDC1 FHL3 FOXP4 FOXS1 FRMD8 GADD45A GBP3 GFPT2 GLIS3 GPR17 HBEGF HES1 HES4 HKDC1 HR HSPB8 HTR1D ID3 IFIT2 IFIT3 IGFBP1 IL12A IL1B IL1R1 IL1RAP IL6 IRF1 JAK2 KAZN KIF21B KITLG KLF10 KRT16 KRT18 LIPG MFAP2 MKNK2 MYCL NECTIN1 NPR3 NRARP NTN4 NUAK2 NXN PALM2AKAP2 PCBP3 PLEKHG4B PLK2 PNMA2 PPARGC1B PRR5L PRSS22 PTHLH PTK2B PTPRE PTX3 PXK RAB11FIP1 RASSF4 RGS4 RIPK4 RNF144A RNF152 S100A2 SACK1A SDC2 SEPTIN4 SERPINA3 SERPINB9 SGK1 SLC1A3 SLC1A7 SLC46A3 SLIT2 SNAI1 SNAI2 SOCS1 SORBS2 SPARC SPHK1 SSTR2 ST6GALNAC4 TACC2 TFF1 TGFBR1 TGM5 TLE1 TNFRSF10B TNFRSF21 TNFSF10 TPST2 TSC22D1 TSPAN15 TUFT1 UBASH3B UNC5B VWA2 XAF1 ZC3H12A

Column: mmc4.xls-Supp_table_genes_txt-comparison_of_the_Notch_signature_genes_and_genes_upregulated_in_CSL-deficient_cells
Caption: Table S3. Genes
Genes (43): ACTBL2 ANKRD1 APBB1IP ARHGAP31 CACHD1 CSF2 CXCL1 DEPP1 DSP DUSP1 DUSP6 F2RL1 GFPT2 GPR17 HR HSPB8 ID3 IFIT2 IGFBP1 IL12A IL1B IL1RAP KITLG KLF10 NPR3 NTN4 PALM2AKAP2 PNMA2 PRR5L PTHLH S100A2 SACK1A SDC2 SLC46A3 SLIT2 SORBS2 SPHK1 TACC2 TGM5 TLE1 TSC22D1 TSPAN15 UBASH3B
